Paper: PMC3600631
Gene lists read by software from the paper's tables and supplementary files (Rummagene). Names were converted to human gene symbols, whatever the organism studied; row order is not kept.

Column: v1.xml-Table_1-GeneSymbol
Genes (17): ADIRF ALDH1A3 CA2 CD44 CDKN1A DKK1 FABP5 FAT1 GDF15 GPX1 HAS3 HBE1 LITAF MT1E NTSR1 PFKP SLC16A3
